Paper: PMC9666737
Source: Rummagene, which extracts columns of genes from supplementary tables. Genes are given as human symbols even where the study used another organism, and not in the table's order.

Column: DataSheet_1.docx-1-gene_name
Caption: Click here for additional data file
Genes (30): ABI1, CYFIP1, DBNDD2, ERP44, FERMT3, ICAM1, ITGAL, ITGB2, KAT6A, LCMT1, MEF2D, NCKAP1L, NHLRC2, PLEK, PPME1, PRKCB, PRKCD, PTPN7, RPS6KA1, STUB1, SYS1, TBL1XR1, TLE3, TLN1, TM2D2, TM2D3, UBE2D3, USE1, XPR1, ZNF217

Column: DataSheet_1.docx-1-gene_name_1
Caption: Click here for additional data file
Genes (29): AFF2, AHSA1, BCL11A, BRK1, CCNC, CD93, CEBPE, CHIC2, FNDC3B, FURIN, GFI1, JKAMP, KCTD5, LZTR1, MTA2, MYO9B, NANS, NF1, PCNX1, PPP6R1, PRKD2, RIC8A, RPL28, SLC35A2, SLC38A2, SPRED2, TM2D1, TNPO1, UBE2J1

Column: DataSheet_1.docx-1-gene_name_2
Caption: Click here for additional data file
Genes (30): AMBRA1, CMAS, CREBBP, CYRIB, DEPDC5, DET1, DOCK2, FBXO11, GALE, GET4, GNE, GNPNAT1, JUNB, MAPK1, MOCS3, MTR, NPRL2, PIK3R5, RASA2, SGMS1, SHOC2, SLC35A1, SPTLC2, STT3A, TM9SF3, TMEM165, TSC1, TSC2, UXS1, ZDHHC5

Column: DataSheet_1.docx-1-gene_name_3
Caption: Click here for additional data file
Genes (29): ARAF, ARPC4, CDK2, CERS2, ELOVL1, H2AC19, KAT7, LAMTOR2, MBNL1, MEN1, MGAT1, MLLT1, POLD3, RAC1, RBBP4, RIT1, RPS6KA3, SASH3, SEPHS1, SP2, SPTSSA, SRSF6, STT3B, SUCNR1, TTLL3, WASF2, YPEL5, ZBTB2, ZMYND8

Column: DataSheet_1.docx-1-gene_name_4
Caption: Click here for additional data file
Genes (27): ACTR2, ACTR3, AGFG1, ANAPC7, ARPC3, BIN2, BRPF1, CARM1, FOXP4, GAB1, GNAI2, HNRNPR, JAK1, KAT2A, KDM1B, KRAS, LRRC8A, MESD, RAF1, RCOR1, RRAGA, SETD1B, SH2B3, SUPT20H, TENT4B, UBE2L3, USP22

Column: DataSheet_1.docx-1-gene_name_5
Caption: Click here for additional data file
Genes (30): ACTB, ACTR5, AIP, ARIH2, ARPC2, B4GALT1, BASP1, BCL6, BRAP, C1GALT1C1, CSK, ETV6, FADD, FLII, FNIP2, GATAD2B, KIF23, LAMTOR3, LAMTOR4, MAP2K3, NIPBL, OSTC, RAB7A, RRAGC, SENP8, SPPL3, SUPT7L, UBE2F, WDR81, XRN1
